Gene lists read by software from the paper's tables and supplementary files (Rummagene). Names were converted to human gene symbols, whatever the organism studied; row order is not kept.

Genes (1043): AADAC, AADACL2, ABCA12, ABCA13, ABCA8, ABCC11, ABCC12, ABCC6, ACADL, ACAN, ACE2, ACSS3, ACTA1, ACTC1, ACTG2, ACTN2, ADAM12, ADAMDEC1, ADAMTS14, ADAMTS18, ADAMTS2, ADAMTS6, ADARB2, ADCY2, ADCYAP1, ADGRD2, ADGRF1, ADGRF4, ADGRV1, ADH1B, ADIPOQ, ADRA1A, ADRB1, AGFG2, AGR2, AGR3, AJAP1, AKR1B10, AKR1B15, ALDH1A1, ALDH1L1, ALDH3A1, ALDH3B2, ALOX15B, ALPK2, ALX4, AMY1A, AMY1B, AMY1C, AMY2A, AMY2B, ANK2, ANKRD1, ANKRD18B, ANKRD30A, ANKRD30B, ANKS1B, ANLN, ANO3, ANO5, ANXA8, ANXA8L1, APOD, AQP12B, AQP2, AQP3, AQP5, AQP6, AREG, ARFGEF3, ARHGAP40, ARHGEF38, ARSI, ASB5, ASPM, ASPN, ASPNAT, ASTN1, ATP10B, ATP13A4, ATP13A5, ATP1A2, ATP2A1, ATP2A3, ATP2B2, ATP2C2, ATP6V0A4, ATP6V0E2, ATP6V1B1, ATRNL1, AZGP1, B3GALT5, B3GNT6, BARX2, BASP1, BBOX1, BCAN, BCAS1, BDKRB1, BHLHA15, BLK, BLM, BMAL2, BMP3, BMP5, BMP7, BMPR1B, BNC1, BOC, BPIFA1, BPIFA2, BPIFB1, BPIFB2, BPIFB3, BRINP3, BSND, BSPRY, C10orf71, C10orf90, C19orf33, C1QL1, C1QL4, C1QTNF3, C1orf115, C2CD4A, C2orf72, C3, C3orf80, C4A, C4B, C4BPA, C5orf46, C6orf141, C7, C9orf152, CA6, CA9, CACNA1S, CACNA2D3, CADPS, CALML3, CALML5, CAPN13, CAPN6, CAPN8, CASP14, CBX2, CCDC144A, CCDC160, CCDC190, CCDC80, CCL18, CCL19, CCL20, CCL21, CCL28, CCN4, CCN5, CCR4, CCR6, CCR7, CD109, CD177, CD19, CD22, CD79A, CD79B, CDCA2, CDH19, CDHR1, CDSN, CEACAM5, CEACAM6, CEACAM7, CEMIP, CEMP1, CENPE, CENPF, CENPU, CEP55, CERS3, CES1, CFAP91, CFB, CFI, CFTR, CGN, CGNL1, CHDH, CHI3L1, CHI3L2, CHRDL2, CHRM1, CHRM3, CHST9, CIDEA, CIDEC, CILP, CILP2, CKAP2L, CKM, CLCA2, CLCA4, CLCNKA, CLCNKB, CLDN10, CLDN3, CLDN8, CLEC18A, CLEC18C, CLEC3A, CLU, CMKLR2, CNMD, CNR1, CNR2, CNTN1, CNTN5, CNTNAP2, COBL, COL11A1, COL11A2, COL12A1, COL14A1, COL17A1, COL19A1, COL1A1, COL1A2, COL28A1, COL2A1, COL3A1, COL5A1, COL5A2, COL6A3, COL6A6, COL8A1, COL9A1, COL9A2, COL9A3, COMP, CORIN, COX6B2, COXFA4L3, CP, CPA3, CPA4, CPAMD8, CPLX3, CPXM1, CPZ, CR2, CRACR2A, CRACR2B, CRISP3, CRISPLD1, CRTAC1, CRYBG2, CSF3, CSMD1, CSMD2, CSMD3, CSN1S1, CSN2, CSN3, CSRP3, CST1, CST2, CST5, CSTA, CTAGE15, CTHRC1, CTSG, CTSK, CTSV, CTXN3, CX3CL1, CXCL1, CXCL10, CXCL11, CXCL13, CXCL5, CXCL6, CXCL8, CXCL9, CXCR5, CYP19A1, CYP1B1, CYP24A1, CYP26A1, CYP39A1, CYP4B1, CYP4F11, CYP4F12, CYP4F3, CYP4F8, CYP4Z1, CYTL1, DACT2, DCAF4L2, DCD, DCX, DDIT4L, DDX3Y, DEFB1, DEPDC1, DES, DHRS2, DHRS9, DIRAS2, DLGAP2, DLGAP5, DLK1, DMBT1, DNAH11, DNAH5, DNAJC22, DNASE2B, DNER, DPP4, DPP6, DPT, DQX1, DRD2, DSC3, DSG1, DSG3, DUOX2, DUOXA1, DUOXA2, DUSP4, E2F7, ECRG4, EDAR, EDN2, EDN3, EEF1A2, EFHD1, EGF, EGFL6, EIF1AY, ELAPOR1, ELF5, ELN, ENPP3, ENTREP1, EPHA7, EPYC, ERBB4, EREG, ERICH3, ERN2, ESPN, ESRRG, ETNPPL, ETV1, EXTL1, EYA4, F8A3, FABP4, FABP5, FABP7, FAIM2, FAM107A, FAM135B, FAM180A, FAM3B, FAM3D, FAP, FAT2, FAT3, FBLN1, FBN3, FCER2, FCGBP, FCMR, FCRL1, FCRL2, FCRL3, FCRL5, FDCSP, FER1L6, FGA, FGB, FGFBP1, FGFR2, FGFR3, FGFR4, FGG, FKBP5, FLNC, FMO2, FN1, FNDC1, FNDC5, FOLH1, FOLR1, FOSB, FOSL1, FOXA1, FOXC2, FOXE1, FOXI1, FOXN1, FRMPD1, FRZB, FSTL4, FUT6, FXYD2, FZD10, GABRP, GABRQ, GALNT16, GBP5, GBP6, GCNT3, GDA, GDF5, GDPD2, GFAP, GJB1, GJB2, GJB3, GJB5, GJB6, GJC3, GJD2, GLYATL1, GLYATL2, GNG7, GPD1, GPR12, GPR158, GPRC5A, GPRIN2, GRAMD1B, GREM1, GREM2, GRIA2, GRIA4, GRIK3, GRIN1, GRIN2C, GRM4, GSDMC, GSTM1, HAPLN1, HAS1, HBA1, HBA2, HBB, HCAR1, HDC, HEPACAM, HEPHL1, HES2, HGD, HHATL, HID1, HIF3A, HLA-DQA2, HLF, HMCN1, HMGA2, HMGCS2, HOXA3, HOXB13, HOXB3, HOXB9, HOXC10, HOXC11, HOXC13, HOXC5, HOXC6, HOXC8, HOXC9, HOXD10, HOXD11, HPN, HPSE2, HS6ST3, HSD11B2, HTN1, HTN3, HTR2A, HTR2C, ICOS, IDO1, IFI44L, IFNE, IGF1, IGF2BP1, IGF2BP3, IGFL1, IGFL2, IGLL5, IGSF10, IKZF3, IL17B, IL1A, IL1RN, IL20RB, IL24, IL2RA, IL33R, IL6, IL7R, INPP5J, INSRR, IP6K3, IRX1, IRX4, ITGB6, ITIH6, ITK, ITPRID1, IVL, IYD, JCHAIN, KCNH8, KCNJ16, KCNJ18, KCNJ3, KCNJ6, KCTD14, KDM5D, KERA, KIAA1549L, KIF14, KIF1A, KIF20A, KIF26B, KIF4A, KLF15, KLHDC7B, KLHL41, KLK1, KLK10, KLK11, KLK12, KLK3, KLK5, KLK7, KLK8, KRT13, KRT14, KRT15, KRT16, KRT17, KRT19, KRT20, KRT23, KRT4, KRT5, KRT6A, KRT6B, KRT6C, KRT7, KRT8, KRT81, KYNU, LAMB3, LAMC2, LBP, LCN1, LCN2, LDHD, LGALS7, LGALS7B, LGALS9C, LGR6, LILRA2, LIPG, LMAN1L, LMO3, LMOD3, LMX1B, LOC102724971, LOX, LPO, LRP1B, LRP2, LRRC15, LRRC26, LRRC31, LRRTM1, LSAMP, LTF, LUM, LY6D, LY6K, LY9, LYPD3, LYZ, MAB21L4, MAOB, MAPK4, MAPT, MARCO, MB, MEDAG, MELK, MELTF, MFAP5, MGP, MIA, MICOS10-NBL1, MISP, MKI67, MKRN3, MLPH, MMP1, MMP10, MMP11, MMP12, MMP13, MMP2, MMP23B, MMP3, MMP7, MMP9, MNX1, MPO, MPPED2, MRAP2, MRGPRX3, MS4A1, MS4A2, MSLN, MUC15, MUC16, MUC19, MUC2, MUC4, MUC5AC, MUC5B, MUC6, MUC7, MUCL1, MUSTN1, MXRA5, MYB, MYBL2, MYBPC1, MYBPC2, MYH1, MYH2, MYH7, MYL1, MYL11, MYL2, MYO18B, MYOC, MYOM3, MYOZ1, MYPN, MYRIP, MZB1, NCCRP1, NCMAP, NDRG2, NEB, NEFL, NEFM, NEK2, NEURL3, NIBAN1, NIBAN3, NIPAL4, NKAIN3, NLGN4Y, NLRP2, NMUR1, NOS1, NPBWR1, NPHS1, NPIPB6, NPTX2, NPY1R, NR4A3, NRAP, NRTN, NRXN1, NTRK2, NTRK3, NXPE2, NXPE4, ODAM, ODAPH, OGDHL, OGN, OLFM4, ONECUT2, OPRPN, OR13H1, OR2I1, OSBP2, OSR1, P2RX5, PADI1, PADI2, PADI3, PAEP, PAIP2B, PAPPA2, PARP15, PAX3, PAX5, PAX9, PCDH20, PCDH7, PCK1, PCOLCE2, PCSK1, PCSK2, PCSK9, PDE10A, PDE11A, PDK4, PEBP4, PEDS1-UBE2V1, PHGDH, PHYHD1, PI16, PI3, PIEZO2, PIGR, PIK3C2G, PIP, PIP5K1B, PKHD1, PKHD1L1, PKP1, PLA2G2A, PLA2G2D, PLA2G3, PLAC8, PLCB4, PLEKHS1, PLIN1, PLIN4, PLIN5, PLPP4, PNLIPRP3, PODN, POMC, POSTN, POTEE, POTEF, POTEI, POU2AF1, POU6F2, PPARGC1A, PPP1R14C, PPP1R1B, PPP1R3C, PPP1R9A, PPP2R2C, PRAME, PRB1, PRB2, PRB3, PRB4, PRH1, PRH2, PRKCB, PRLR, PRODH, PROM1, PRR27, PRR4, PRSS21, PRSS33, PRUNE2, PSCA, PSD2, PTCH2, PTGES, PTGFR, PTGIS, PTHLH, PTN, PTPN20, PTPRCAP, PTPRD, PTPRH, PTPRN, PTPRT, PTPRZ1, QPRT, RAB31, RAB38, RAET1G, RAMP1, RAP1GAP, RARRES1, RASGRP2, RASSF10, RBM20, RGN, RGPD1, RGPD2, RHCG, RIMS1, RIMS2, RNASE8, RNF150, RORC, ROS1, RPL36A-HNRNPH2, RPS4Y1, RPTN, RRAGD, RRM2, RTL1, S100A1, S100A2, S100A3, S100A7, S100A7A, S100A8, S100A9, S100B, S100P, SAA1, SAA2, SACK1A, SACK1C, SARDH, SBSN, SCARA3, SCARA5, SCEL, SCG2, SCGB1D2, SCGB2A2, SCGB3A1, SCGN, SCN7A, SCNN1B, SCNN1G, SCUBE1, SELL, SEMA3E, SEMA3G, SERHL2, SERPINA3, SERPINB11, SERPINB13, SERPINB2, SERPINB3, SERPINB4, SERPINB5, SERPINE1, SFN, SFRP1, SFRP2, SFRP4, SFTPA2, SH2D1A, SH2D5, SH3BGRL2, SH3GL2, SHANK2, SHC4, SHISAL1, SHOX, SHROOM3, SIK1, SLAMF6, SLC13A2, SLC13A5, SLC1A2, SLC22A3, SLC24A2, SLC25A21, SLC26A9, SLC27A6, SLC28A3, SLC2A1, SLC31A2, SLC34A2, SLC44A4, SLC44A5, SLC47A2, SLC4A4, SLC5A1, SLC5A5, SLC5A7, SLC6A11, SLC6A14, SLC6A15, SLC6A2, SLC6A20, SLC7A11, SLC7A5, SLC9A3, SLCO1A2, SLCO1B3, SLITRK5, SLITRK6, SLN, SLPI, SMOC1, SMR3B, SMYD1, SNCAIP, SOD3, SOSTDC1, SOX10, SOX11, SOX2, SOX8, SPDEF, SPHKAP, SPIB, SPINK5, SPINK8, SPOCK2, SPON1, SPP1, SPRR1B, SPRR2A, SPRR2D, SPRR3, SPTSSB, SRARP, SRCIN1, ST6GALNAC1, STAC2, STATH, STEAP4, STMN2, STXBP6, SULF1, SVOPL, SYNM, SYT12, SYT8, TAT, TBC1D3, TBC1D3C, TBC1D3D, TBC1D3E, TBC1D3L, TCAP, TCEAL2, TCIM, TCL1A, TCN1, TDO2, TDRD1, TDRD5, TENM2, TENT5B, TESC, TFAP2B, TFCP2L1, TFF1, TFF3, TGM2, THBS2, THBS4, THRSP, TICAM2, TINCR, TMC5, TMEM132B, TMEM213, TMEM52, TMEM61, TMEM63C, TMPRSS11A, TMPRSS11D, TMPRSS11E, TMPRSS2, TMPRSS4, TMSB4Y, TNFRSF11A, TNFRSF11B, TNFRSF13C, TNFRSF6B, TNFRSF9, TNFSF12-TNFSF13, TNNC1, TNNC2, TNNI2, TNNT1, TNNT3, TNXB, TOP2A, TOX3, TP63, TPSAB1, TPSB2, TPX2, TRARG1, TRDN, TRIM29, TRIM9, TRPV6, TSPAN8, TTC6, TTK, TTN, TUBB3, TVP23C-CDRT4, UBD, UBE2C, UCN2, UGT2B11, UGT2B28, UNC13C, UNC5D, UPP2, USP9Y, UTY, VGLL3, VMO1, VTCN1, VWA5B1, VWCE, VWDE, WDR72, WFDC2, WIF1, WNK2, WNT2, WNT7B, WSCD2, WT1, XIRP1, XIRP2, XKR4, ZBTB16, ZFY, ZG16B, ZIC1, ZIC2, ZIC4, ZIC5, ZNF831, ZP2, ZYG11A
Column: NIHMS1677107-supplement-3.xlsx-Supplemental_Table_S2B-Unnamed_1

Genes (10): CDKN1A, CXCL8, FOS, IGF1, MMP1, PLAUR, SERPINE1, TEK, THBS1, TIMP3
Column: NIHMS1677107-supplement-2.xlsx-Sheet1-Supplemental_Table_S1_aCancer_Pathway_Genes_induced_upon_CRTC1-MAML2_expression_Related_to_Figures_1_and_S1

Genes (551): A4GALT, ABCA1, ABCA12, ABCA7, ABCC3, ABHD6, ACKR3, ACTG2, ADAM10, ADAM12, ADAM17, ADAM9, ADCY1, ADH1B, ADH4, ADHFE1, ADM, ADORA1, ADORA2B, ADRA2A, AGPAT5, AGR2, AKAP12, ALAS1, ALPK2, ALPL, ANKRD33, ANLN, ANXA8L1, APOA2, APOC2, APOL1, AQP5, ARAP2, AREG, ARL4C, ARTN, ASB11, BCAT1, BCKDHA, BDKRB2, BHLHE40, BLK, BMP4, BMP5, BMP7, BNC1, BPIFB2, BRIP1, BSND, BSPRY, BST2, BTC, C1QTNF3, C1R, C1S, C2, C4BPA, C9, CADM3, CADPS2, CALCB, CAMKK1, CAPN12, CAPN6, CAV2, CBLB, CBS, CBX7, CCDC28A, CCL5, CCNA2, CD248, CD300LD, CD52, CD53, CDH13, CDH17, CDH2, CDK1, CDKN2B, CEACAM1, CEMIP, CENPH, CENPU, CEP135, CES3, CFH, CHN1, CHN2, CHORDC1, CHRD, CILP, CKAP2L, CLDN1, CMA1, COL11A2, COL5A2, COL9A3, COMTD1, COTL1, CPLX2, CRISPLD2, CRYAB, CSGALNACT2, CSRP2, CST3, CSTA, CTSG, CYP19A1, CYP1B1, CYP26A1, CYP26B1, CYP3A4, CYP4A11, CYTL1, DACH1, DAZL, DCLK1, DDIT4, DDN, DEPDC1, DHCR24, DLC1, DLX3, DMP1, DPEP1, DPYS, DRAM1, DTL, DUOXA1, DUSP4, DUSP5, DUSP6, DUSP8, E2F8, EDARADD, EDN1, EDRF1, EFHD1, EFNB2, EGF, EGFL6, EGLN3, EIF2B3, EIF4EBP1, ELAPOR1, ELF5, ELK3, ELL2, ELOVL2, ELOVL5, EN1, ENAH, ENPP1, EPB41L2, EPB41L3, ERBB3, ERBB4, ERN1, ETS2, EVA1A, EVI2A, EVI2B, EZH2, F2R, F3, F5, FABP5, FAM20A, FAM20C, FAM3B, FAS, FBLN5, FBN1, FBXW10B, FGF16, FGF17, FGF18, FGF2, FGF22, FGF5, FGFBP1, FGFR2, FKBP10, FLT3, FMO1, FMO2, FN1, FN3K, FNDC5, FOXI1, FSTL1, FSTL3, FUT8, FXYD4, FZD5, FZD9, G6PC2, GADD45A, GAL, GALNT16, GALNT6, GAS1, GATM, GCLM, GDF15, GFOD1, GJA1, GK, GMPPB, GNA14, GNG11, GNMT, GOLM1, GOT1, GPR65, GPRC5A, GPT2, GPX8, GRAMD1A, GRB7, GREB1, GREM1, GREM2, GSDMA, GSDMC, GSTA4, H6PD, HAP1, HBEGF, HDAC11, HGFAC, HIC1, HIF3A, HIP1R, HMGCS2, HMOX1, HOXA11, HOXB3, HOXB5, HOXB9, HPGD, HSD17B11, HSD17B6, HSPA1B, HSPA2, HSPA4L, HTRA1, HTRA3, HTRA4, IAPP, IBSP, ICAM1, ICOSLG, IFI27, IFI30, IFI44, IFI44L, IFI6, IFIT3, IGF1, IGF2BP2, IGFALS, IGFBP3, IGFBP4, IGFBP7, IL17RC, IL18RAP, IL1R1, IL21R, IL4R, IL7R, INHBA, ITGA1, ITGA2, ITGA3, ITGA5, ITGAV, ITGB3, ITGB6, ITGBL1, ITPKB, JUN, KAT2B, KAZALD1, KCNE3, KCNH3, KCNK5, KCNN4, KCTD12, KIF11, KIF5C, KLHL41, KLK1, KLK2, KLK3, KRAS, KRT23, KRT5, KRT6B, LAMB1, LBR, LDB3, LEP, LGALS1, LGMN, LHX2, LIFR, LIPG, LOXL2, LPA, LPL, LRG1, LRP2, LRP8, LYPD1, MAFB, MALL, MAOA, MAP1A, MAP3K5, MATN2, MDK, MFAP3L, MFGE8, MGLL, MGP, MICB, MLPH, MLXIPL, MMD, MMP11, MMP2, MMP9, MOCOS, MPP2, MS4A1, MS4A7, MSLN, MSR1, MSX1, MYH11, MYOC, NABP1, NAT8, NCF4, NCMAP, NDRG1, NEIL1, NEIL3, NID1, NIN, NMU, NNMT, NPNT, NPY1R, NR1D1, NRIP1, NTHL1, OGN, OLFML3, OPN3, OVOL2, P2RX5, P2RY6, P4HB, PADI3, PAPPA2, PAPSS2, PCSK9, PCYOX1, PCYT2, PDCD4, PDE10A, PDE3B, PDGFRA, PDK2, PDLIM7, PDPN, PECAM1, PFKP, PGR, PHACTR2, PHGDH, PHLDA2, PIGR, PIK3R1, PKIA, PKP1, PLA2G4A, PLAT, PLAUR, PLCB1, PLCE1, PLG, PLXDC1, PMAIP1, PON1, PON3, PPP1R14A, PPP1R3C, PRAF2, PRKACB, PRKG2, PROM1, PRR15L, PSCA, PSMB9, PTGER4, PTGIS, PTPN1, PTPRE, PYCR1, QPRT, RAB27A, RAB31, RASSF2, RCAN2, REL, REPS2, RGS16, RHBDF2, RHOV, RIMS3, RIPK3, RND1, RNF19A, RNF43, RORC, RPRM, RPS6KA5, RRM2, S100A6, S100A8, S100A9, S100P, S1PR1, S1PR3, SACK1A, SCARA3, SCCPDH, SCG2, SCGB3A2, SDS, SEC23A, SERP1, SERPINA1, SERPINE2, SERPING1, SESN2, SFRP2, SFRP5, SGCA, SH3BGRL2, SH3GL2, SHMT1, SIGLEC1, SIX5, SLC12A2, SLC1A5, SLC2A1, SLC2A4, SLC31A1, SLC39A14, SLC39A8, SLC43A1, SLC6A20, SLC6A6, SLC7A11, SLC7A5, SLCO3A1, SLIT3, SMARCD3, SMCO4, SNTB1, SOX8, SPAG5, SPECC1, SPP1, SPRR2A, SPRY2, SRGAP2, ST18, ST3GAL4, ST8SIA4, STAB1, STARD4, STC2, STEAP1, STMN1, SULT1E1, SYT8, TAP1, TDO2, TESC, TF, TFF3, TFPI, TFRC, TGFB1, THBD, THBS2, TIMP1, TIMP2, TJP3, TLR9, TMEM121, TMEM187, TMEM40, TMPRSS3, TMPRSS4, TNFAIP8, TNFRSF11B, TNFRSF19, TNFRSF21, TNK2, TNNC1, TNNC2, TNNT1, TNNT3, TOM1L1, TPD52L1, TPRN, TPX2, TREM2, TRPM6, TSC2, TUBB2A, TYMP, UGCG, UGT8, UHRF1, ULBP1, UNC45B, UNC5B, VCAN, VEGFA, VIP, VPS54, WEE1, WIF1, WIPF1, WNT5A, XIRP1, XK, ZBTB20, ZC3H12C, ZEB1, ZMAT3, ZNF385A
Column: NIHMS1677107-supplement-5.xlsx-Fusion_positive_vs_Normal_DE_cu-Unnamed_1

Paper: PMC7955229
